Paper: PMC11476714
Gene lists read by software from the paper's tables and supplementary files (Rummagene). Names were converted to human gene symbols, whatever the organism studied; row order is not kept.

Column: 12964_2024_Article_1867.nxml-Table_1-Abseq
Genes (13): FCGR1A, PTPRC, CCR2, CD4, KLRC1, KLRC2, ACE, CD14, B3GAT1, NCAM1, CD36, CD8A, CD19
